Paper: PMC8261504 (part 143 of 183)
Source: Rummagene, which extracts columns of genes from supplementary tables. Genes are given as human symbols even where the study used another organism, and not in the table's order.

Column: ADVS-8-2101458-s006.xlsx-S_Table_8_1_TCGA-Unnamed_219
Caption: Supporting Table 8.1  Click here for additional data file
Genes (525): ABCA1, ABCA3, ABCC3, ABCC4, ABI2, ACOX2, ACTB, ADAM30, ADAMTS19, ADAP1, ADGRG1, ADGRL4, ADH4, ADHFE1, AFF4, AHCY, AK4, AKT1, ALAS2, ALDH6A1, ALKBH1, ALYREF, AMIGO2, AMOT, ANKH, ANKRD6, ANXA3, ANXA6, ANXA9, AOC3, AOPEP, AP2S1, APOBEC1, AQP1, AQP9, ARID5B, ARIH2, ARMC6, ARNT2, ARRDC3, ASAP2, ASB3, ASNSD1, ATAD3A, ATG5, ATP11C, ATP13A2, ATP1A2, ATP5IF1, ATP5PB, ATP6AP2, ATP8A2, AUH, AZIN1, B3GAT3, B3GNT2, B3GNT4, BARX2, BCAR1, BCAT1, BDNF, BEND6, BLOC1S1, C1S, CACNB4, CAND1, CAPRIN2, CASP3, CAST, CBLN4, CCDC172, CCDC59, CCL28, CCL5, CCNI, CD151, CD300A, CD79B, CDC50A, CDC5L, CDCP1, CDH16, CDH18, CDK5RAP2, CDKL1, CEMIP, CENPH, CERK, CFAP206, CFLAR, CHAF1A, CHD8, CHRM2, CHST7, CLASP2, CLK1, COL16A1, COL23A1, CPT1A, CRIP2, CRKL, CSNK1A1, CSNK1D, CSTF2T, CTH, CTPS1, CXCL12, CXCL16, CXCL6, CXCR3, CYP19A1, DAG1, DCAF1, DCT, DDN, DDX17, DENND2B, DGKQ, DHCR7, DHRSX, DLX4, DNAI3, DNAJC4, DNAJC9, DNASE1L1, DNMT1, DNTT, DPYSL3, DTNA, DUSP9, DUT, E2F1, EAF2, ECD, EDA2R, EDN1, EFHD1, EGFR, EHD4, EIF3A, ELOVL5, EMG1, EMP2, ENO2, ENTPD6, EPHX1, ERI3, ERICH5, ESRP1, ETV1, EXOSC5, F11, FAM167A, FAM53C, FANCL, FARP1, FBXO6, FBXW2, FCRL1, FGF1, FGFR1, FHOD3, FKBP9, FLNB, FN1, FOXD1, FREM2, FZD2, FZR1, GDA, GNA14, GNB1, GORASP1, GPD1, GPT2, GTPBP4, GZMB, H1-4, H2AC18, HCFC1R1, HEATR1, HES1, HEXA, HIGD1B, HLF, HLTF, HNRNPR, HOXD11, HSPA6, HTRA3, HYOU1, IDE, IER2, IFI44, IGL, IL11, IL15, IL17RB, IL1RAPL2, IL24, IL2RA, IL6ST, IMPDH2, IQGAP1, IRF8, IRS2, IST1, ITGA2B, ITGA6, ITPA, JADE1, JAG1, JRK, JUNB, KANK4, KHSRP, KICS2, KIF11, KIF20A, KIF5B, KIR2DL4, KLHL36, KMT5A, KRAS, KRT16, LAMB4, LDB2, LGALS8, LGI4, LHFPL2, LIMA1, LLGL2, LONRF3, LPL, LTF, LYST, MACROH2A1, MAGEA1, MAGI2, MANEAL, MAOA, MAP3K3, MAPK1IP1L, MAPK7, MAPK9, MAPRE2, MAPT, MBD4, MC5R, MCCC2, MCHR1, MCL1, MCTP2, MCUR1, MDC1, MED13L, MEPCE, METTL1, MKRN1, MLLT10, MOK, MORF4L2, MOSPD1, MRPL10, MRPL15, MRPL3, MS4A4A, MTARC1, MTF1, MTMR12, MVP, MXD1, MYEF2, MYL9, MYO10, MYO1B, MYOM2, MYRF, N4BP1, N4BP2L2, NACC2, NBR1, NCAN, NCR1, NDUFA5, NGDN, NIPSNAP2, NME1, NPEPPS, NPM3, NQO2, NR2F1, NRP2, NRTN, NSD2, NTN1, NUB1, OAZ1, ODF2, OIP5, OR5AR1, OR5W2, OR8H2, OR9Q1, OSBPL6, OSGIN1, OSR2, P2RY10, PABPN1, PAM16, PARP6, PARVA, PAX6, PAX9, PCDHB12, PCNA, PCOLCE, PDCD6IP, PDXK, PECAM1, PEG3, PENK, PGF, PGGHG, PHKB, PIM1, PIN1, PIP4K2C, PLA2G2F, PLCB2, PLCL2, PLD2, PLK1, PLXNA3, POFUT3, POLH, POLI, POLR1B, POLR3K, POMP, PPBP, PPIH, PPM1D, PPP1R12A, PPP1R15A, PPP1R15B, PRPF6, PRSS12, PRSS23, PSMA4, PSMA7, PSMC3, PSMC5, PSMD12, PSMD6, PSMG1, PTGER4, PTN, PTPRZ1, PTTG1IP, PTX3, PYCR1, PYCR3, RAB11FIP2, RAB19, RAB28, RAD23B, RAD54B, RADX, RARB, RB1, RBKS, RBM26, RFC5, RGS2, RHOBTB3, RHOC, RIPK2, RNASEL, RNF115, RNF13, RNH1, RP2, RPL12, RPL18, RPL4, RPS14, RPS6KA1, RRAS2, RTKN, RUNX3, SACK1D, SAMHD1, SCD, SDCBP, SDHB, SEC24C, SEC31B, SELENOW, SERGEF, SERPINA1, SERPINB5, SERPINB8, SEZ6L, SFN, SFRP4, SH3D19, SH3KBP1, SHC4, SHKBP1, SIK3, SKP1, SLC2A10, SLC38A9, SLC46A3, SLC48A1, SLC4A11, SLC52A1, SLC67A1, SLC7A2, SLCO1B3, SLK, SMAD6, SMARCC1, SMCP, SMIM11, SMN1, SMTN, SNRPB, SNRPD2, SNX10, SNX22, SNX5, SOX9, SPDEF, SPI1, SPSB1, SPTBN5, SPTSSA, SQOR, SRSF11, SSR2, ST6GALNAC6, STAT4, STIP1, STK17B, STT3B, SUFU, SULF2, SYCP3, SYNC, SYP, SYT10, TAC4, TAF11, TAF4, TBC1D1, TBC1D8, TBL2, TCERG1, TCP10L, TEAD1, TEAD3, TEX10, TEX19, TEX30, THEMIS2, THY1, TIMP1, TINAGL1, TLK1, TLR2, TM6SF1, TM6SF2, TMEM132C, TMEM164, TMEM184B, TMEM45A, TMEM47, TMPRSS11D, TNIK, TPD52L1, TPMT, TRIB1, TRIM24, TRIM25, TRIM33, TRMT6, TRMT61B, TRPC6, TSC22D2, TSKU, TSPAN13, TSPAN7, TTC1, TTPAL, UBE2H, UBFD1, UBR2, UGT2B17, UNC5B, UPF3B, UQCRB, URI1, VARS1, VGLL4, VRTN, VSNL1, YWHAZ, ZBTB21, ZBTB39, ZFAND5, ZIC3, ZKSCAN5, ZNF106, ZNF136, ZNF227, ZNF274, ZNF33B, ZNF488, ZNF518A, ZNF593, ZNF770, ZRANB2, ZSCAN26

Column: ADVS-8-2101458-s006.xlsx-S_Table_8_1_TCGA-Unnamed_220
Caption: Supporting Table 8.1  Click here for additional data file
Genes (515): ABCA1, ABCA5, ABCA8, ABHD2, ACOX1, ACSL5, ACTA1, ADAMTS2, AFG3L2, AHSG, AKR1C2, ALDOC, ANK3, ANLN, ANO2, ANXA6, AOC3, AP1M2, ARFGEF3, ARHGEF40, ASCC1, ASXL1, ATP2A1, ATP5PF, ATP6V0A4, ATXN1, ATXN10, AURKC, B4GALT1, BAIAP2, BAX, BAZ2B, BCAT2, BDNF, BEX3, BID, BLNK, BOK, BUB1B, C10orf53, C19orf12, C1QL2, C1R, C3, CA9, CASK, CCL16, CCND2, CCR9, CD164, CD2, CD300A, CD36, CD74, CDC6, CDCA4, CDH11, CDH8, CDIP1, CDK1, CDK18, CDKN2C, CEP112, CEP192, CEP55, CFAP206, CFAP20DC, CGAS, CHAF1B, CHML, CHPF, CHRM4, CHSY1, CHUK, CKS2, CLDN1, CLPB, CNN1, COL17A1, COL18A1, COL1A2, COL3A1, COL5A2, COL7A1, COPS6, CORO1A, COX17, COX8A, CPVL, CREB3L2, CROT, CSPG4, CST6, CSTF2, CTSA, CTXN1, CXCL11, CXCL9, CXorf38, CYB561, CYP26A1, CYP26B1, DAP3, DBF4, DEDD, DEDD2, DENND3, DHX38, DIAPH2, DIDO1, DNAAF9, DNAJC10, DPF1, DXO, E2F5, E2F7, E2F8, ECE2, EED, EGF, EHF, EI24, EIF2S1, EIF3B, ELAC2, ELAPOR1, ELF3, EMB, ENTPD5, EPDR1, EPHA4, EPHB6, ESM1, ESRP2, ESX1, ETS1, EVL, EVPL, EYA4, FAF1, FAM43A, FAM86B1, FBLN1, FBXO41, FCGBP, FERMT2, FGF11, FGF13, FGFR2, FKBP9, FLI1, FLT1, FOXO1, FOXO4, FRAT2, FRMD3, FURIN, FUS, FYB1, FZD1, GAA, GALNT11, GALNT7, GBE1, GCFC2, GEM, GJA1, GK3, GLIPR1, GLRB, GNA14, GNAI1, GOLPH3L, GPATCH4, GPRC5A, GPRC5D, GPRIN1, GPS2, GREM2, GRHL3, GSDMB, GSN, GSTA1, GSTM2, GSTM3, GTF3C2, GTF3C5, HABP4, HAP1, HDAC2, HDAC3, HDGFL3, HGD, HIBCH, HLA-DRB1, HMGB1, HMGN3, HNRNPAB, HOXA10, HOXC5, HOXD13, HPCAL1, HSP90AA1, HTR6, HTRA4, IARS1, ID4, IFI16, IFI27L2, IFNAR2, IFT57, IKZF4, IL10RA, IL10RB, IL17RB, IL25, IL32, IL6, INO80E, INSM2, INTS6, IPO5, IQUB, IRF2, IRF9, ISYNA1, ITGAV, ITGB7, JAG2, JAM3, JMJD6, KANK2, KCNC3, KCNG1, KCTD1, KEAP1, KIF15, KIR2DS1, KLKB1, KNL1, KPNA3, L3MBTL1, LAMA2, LASP1, LDHB, LGSN, LHFPL2, LIPE, LMNB2, LMO7, LMTK2, LNPEP, LONRF1, LPAR2, LRFN4, LRP2, MAP1LC3A, MAP2K3, MAPKAPK3, MARCKSL1, MATN2, MBD1, MBOAT7, MCAM, MCFD2, MDFIC, MDK, MED15, MEOX2, METTL5, MGP, MGST1, MGST2, MINDY2, MIPOL1, MISP, MKI67, MLYCD, MMP15, MMP23B, MRPL15, MRPL4, MRPS18B, MS4A1, MSANTD2, MT1X, MTCH2, MTIF2, MTR, MTUS1, MYCBPAP, MYLK, NALF2, NCF2, NDUFA11, NDUFC2, NDUFS1, NECAP2, NEU1, NFIB, NFU1, NKAIN1, NLE1, NLN, NME1, NMUR2, NOS1, NR2F1, NUP62, NUPR1, NXNL2, NXPE2, OLFML3, OLIG1, OR8B12, OR8H2, OR8H3, OR9Q2, OS9, OTUB2, OTULIN, P2RY8, PAFAH1B3, PAK6, PAPOLB, PARL, PARVA, PBK, PCDH1, PCLAF, PCM1, PCMT1, PCNA, PCOLCE, PDE2A, PDPN, PDZRN3, PGGHG, PGLYRP1, PGM2, PHLDA1, PIEZO1, PIP5K1B, PKD1, PKIA, PLA2G4C, PLAC1, PLIN2, PNO1, POLL, POM121, PPFIBP1, PPIB, PPP2R5C, PRADC1, PRAG1, PRDM2, PRICKLE2, PRKAR1B, PROM1, PRPF19, PRSS35, PRSS41, PSAP, PSMA5, PSMD10, PSMD4, PSTPIP1, PTCH1, PTER, PTMS, PTP4A2, PTPRE, PTPRR, QDPR, RAB38, RAB5A, RACK1, RAD9A, RALGDS, RAPGEF2, RASSF9, RBBP4, RBM11, RBM12, RBM17, RBM4, RCL1, RECK, REEP3, RFTN1, RGS3, RGS4, RHOB, RHOH, RIOK2, RIPK4, RNASE9, RNF34, RO60, RPAIN, RPL32, RPS15, RPS2, RPS6KA2, SATB2, SDC4, SDHAF2, SEC13, SEMA4C, SERINC3, SERPINB6, SERPINF1, SERPINH1, SESN2, SF1, SFT2D3, SH3BGRL3, SH3GLB1, SHB, SIDT1, SIK1, SIK3, SIRT1, SIX5, SLAMF7, SLC17A2, SLC1A1, SLC25A4, SLC26A3, SLC2A5, SLC44A3, SLC4A11, SLC4A1AP, SLC7A5, SLC7A6, SLC9A6, SLF2, SMC3, SMCHD1, SNRNP25, SNRPF, SNX2, SNX33, SORCS3, SOS1, SP2, SPARC, SPATA6, SPMIP5, SRP9, ST8SIA3, STAMBP, STK3, STRAP, STX5, STXBP6, SUCO, SYS1, TASOR2, TBC1D8, TCF3, TCL1A, TDO2, TEX264, TFDP1, TFF2, TIMELESS, TIMM17A, TIMM8B, TKT, TLE3, TLR3, TMCC1, TMEM44, TMEM45B, TMEM97, TMSB15A, TNFAIP3, TNFAIP6, TPBG, TPGS2, TRIM68, TRPA1, TSPAN4, TULP4, TXNIP, UBR2, UBXN1, UHRF1, UNC13D, VAMP8, VASP, VDAC1, VPS72, VSTM4, WAPL, WEE1, WNT5B, WWP2, XRCC4, YARS2, YES1, YJU2B, ZBTB43, ZCCHC9, ZEB2, ZMAT1, ZMYM5, ZNF185, ZNF345, ZNF432, ZNF436, ZNF641, ZNF91

Column: ADVS-8-2101458-s006.xlsx-S_Table_8_1_TCGA-Unnamed_221
Caption: Supporting Table 8.1  Click here for additional data file
Genes (514): AATF, ABCA2, ABCA8, ABCB4, ABCC1, ABCC3, ABCF2, ACADVL, ACO2, ADA, ADAM19, ADAMTS20, ADH1B, ADO, ADRA2A, ADTRP, AFMID, AGMAT, AGO2, AHCYL1, AJUBA, AK5, ALOX5, AMDHD1, ANGPTL4, ANK1, AP2A2, APPL1, AQP9, ARHGAP25, ARHGDIB, ASCL2, ASPDH, ASPSCR1, ATG10, ATP2C1, ATP5MC2, ATP5MC3, BAG2, BAIAP2, BBLN, BBS1, BCCIP, BCHE, BICD1, BMS1, BOP1, BRMS1, C16orf89, C1QB, C1orf54, CA11, CA5B, CACNG1, CACNG4, CALD1, CARD10, CCDC18, CCL13, CCL14, CCNB1IP1, CCNH, CD1B, CD40LG, CD63, CD8B, CDC42EP5, CDCP1, CDK4, CDKN1A, CDKN1C, CENPE, CENPO, CEP55, CGB7, CHMP2A, CHODL, CHRM3, CHRNA1, CHRND, CLC, CLDN8, CLIP2, CMTM6, CNPY3, COL11A1, COL18A1, COX7B, CP, CPA1, CPNE5, CPOX, CREB3L4, CTNND1, CTNS, CTSZ, CUL5, CUL7, CYB5D2, CYP4F8, CYTH3, DARS1, DBP, DCBLD2, DCP2, DDB2, DDIT3, DDX21, DDX6, DHX36, DIO2, DLG4, DNAJA4, DPH5, DUSP5, DUT, DXO, DYNLT3, DYRK1A, E2F3, EAF2, EFEMP1, EGFL6, EGLN3, EI24, EID2, EIF2AK3, EIF3C, EIF4A1, EIF5, EMC6, ENPP2, EPB41L4A, EPHA3, EPHB3, EPM2AIP1, ERRFI1, EXOSC8, F3, FABP3, FABP4, FADS3, FAM234B, FANCF, FBN1, FDX1, FEM1C, FES, FILIP1L, FJX1, FMO2, FNDC3B, FNIP2, FOXO6, FRAS1, FRMD5, FUBP1, FUT7, GALNT1, GALNT10, GAS1, GAS7, GATD3, GATM, GBA1, GDF15, GFPT1, GFRA1, GGA1, GHITM, GIMAP2, GINS4, GJB6, GK5, GNA11, GNAQ, GNB2, GPD1L, GPX2, GRHL1, GRIK2, GTF2E2, GTF2I, GTF2IRD1, GTF3C4, GTPBP2, GUCY2C, H3-3A, HACD2, HACD4, HDAC3, HDLBP, HEXIM1, HIBADH, HLA-DPA1, HMBS, HMGA1, HMGN3, HMGN5, HNRNPM, HOXD11, HOXD9, HSD11B1, HSPG2, IARS1, ICAM3, IDH3A, IFI6, IFIH1, IGFBP1, IGSF3, IL10RB, IL1R1, IL1RAPL1, IL26, IL32, IL33, INA, INS, INTS7, IP6K1, IPO5, ISG20, ITGA2, ITGB1, ITGB2, ITGB8, JAK1, JUND, KANK1, KCNH1, KCNH4, KCNMB1, KIF1A, KIR2DS2, KIT, KITLG, KLF2, KLF4, KLF9, KNG1, KRT16, KRT75, LCP2, LGALS3, LGI3, LIMA1, LINGO1, LMO1, LONRF3, LPGAT1, LPL, LRATD1, LRCH4, LRPAP1, LSS, LTK, LY96, LYZ, MACROD1, MAFK, MAGEA10, MAGEH1, MAMLD1, MAN2B1, MANF, MAP3K5, MAPKAPK5, MATN1, MATN2, MBNL2, MED15, MEDAG, MEIS1, MFGE8, MGMT, MICU2, MKI67, MLN, MMP1, MPP3, MPV17, MRPL37, MRPL42, MRPS15, MT1E, MTMR11, MUC16, MUC3A, MYCL, MYLK, MYOM2, MYRF, NABP1, NDUFS3, NECTIN2, NELL2, NF2, NFIC, NFKBIE, NIPSNAP1, NKG7, NPTX1, NR2E1, NRGN, NSMF, NUFIP2, NUP153, NUP85, NXF1, NXNL2, OR10G8, OR10G9, OR1S2, OR8H3, OSBPL3, OSMR, P2RX5, P2RY14, P4HA2, PACC1, PADI4, PAMR1, PANX2, PAPOLA, PCOLCE2, PCYT1B, PDE1A, PDE4B, PDE6D, PDGFRA, PDP1, PDS5A, PEX11A, PHC2, PHLDA1, PID1, PIGK, PKNOX2, PLA2G10, PLAAT3, PLCB3, PLCL1, PLD1, PLEKHM2, PLS3, PNPLA7, POLM, POLQ, POLR3E, POM121, PPARA, PPFIBP1, PPM1B, PPP1R16B, PPP1R3B, PRF1, PRKD3, PRMT2IP, PSMA6, PSMB3, PSMB9, PSMD13, PSMD4, PTDSS2, PTGIR, PTGIS, PTP4A3, PTPRD, PTPRR, PYY, RAB13, RAB30, RAB32, RAB33A, RAB3IL1, RAI2, RBKS, RBL1, RBM5, RCAN1, RCN1, RCOR3, RER1, RETREG3, RFC5, RGL1, RGS16, RHEX, RNASE7, RNASEH2A, RNF125, RNF7, RNH1, RPA1, RPL18, RPL22, RPL26L1, RPLP1, RPS15A, RPS6KA3, RRBP1, RRP15, RUNDC3A, RUNX3, S100A16, S100A3, SAR1B, SAT1, SCAMP5, SCARB1, SCEL, SCNN1A, SDCBP2, SDHAF3, SEC31A, SEMA3E, SEMA6D, SEPHS2, SERINC2, SERPINB11, SERPINB7, SERTM1, SET, SFN, SFPQ, SFXN2, SGK1, SH2D3A, SH3D19, SHC1, SHQ1, SIX1, SKA1, SLAMF1, SLC15A3, SLC19A1, SLC25A1, SLC25A14, SLC25A16, SLC25A40, SLC2A4, SLC2A5, SLC33A1, SLC38A1, SLC41A2, SLC52A2, SLC7A11, SLPI, SMIM5, SMYD5, SNRPA, SOX8, SP100, SPARC, SPATA13, SPOCK1, SPRY2, SQSTM1, SSR4, ST3GAL6, STC2, STK32C, STX7, TADA2A, TANC2, TBC1D15, TFDP1, THUMPD1, TIMM22, TIMM8A, TLR4, TLR6, TM4SF1, TMED10, TNFAIP6, TNK2, TNNT2, TNNT3, TNS3, TOGARAM2, TPGS2, TPM1, TPP1, TRAM2, TREX1, TSPAN2, TSPY4, TST, TUBA1A, TYSND1, UBE2C, UBN2, UGCG, UGT1A6, UNC5A, UPP1, UQCR10, UQCR11, USP24, USP38, UTP11, VASP, VBP1, VTI1A, WARS1, ZDHHC3, ZG16, ZNF267, ZNF311, ZNF350, ZNF589, ZNF606, ZNF804A

Column: ADVS-8-2101458-s006.xlsx-S_Table_8_1_TCGA-Unnamed_222
Caption: Supporting Table 8.1  Click here for additional data file
Genes (506): A4GALT, AACS, AAK1, AATF, ABCC3, ACAA2, ACACA, ACKR3, ACKR5, ADAMTS3, ADGRV1, ADH4, ADM, AFAP1L1, AGFG1, AGTRAP, AKT3, ALAD, ALKBH7, ALKBH8, AMD1, AMOTL1, ANKRD6, ANP32A, ANP32B, ANXA7, AP4B1, APOBEC3B, AQP1, AQP5, ARG2, ARHGAP28, ARHGEF26, ARHGEF40, ARHGEF6, ARID1A, ARL17A, ASPH, ASPM, ASPRV1, ASPSCR1, ASRGL1, ATF2, ATP13A3, ATP2A3, ATP2B3, ATP2B4, ATP2C1, ATP5MC3, ATP5MG, ATP6V1B2, ATP6V1D, ATRN, ATRNL1, BAK1, BANF1, BCL2, BCL2L2, BCL7B, BCLAF1, BHLHE40, BLVRB, BMAL1, BMAL2, BNIP3, BUB1, C11orf71, C2CD2L, C3orf38, CACNA1D, CALM1, CALR, CAMP, CAMSAP1, CAP1, CAPN1, CASZ1, CAVIN2, CBFA2T2, CBR1, CCL8, CCM2L, CCRL2, CCT7, CD300LB, CD37, CD3D, CD44, CD55, CDC42EP3, CDH15, CDHR1, CDK11A, CDK4, CENPL, CEP350, CGN, CHODL, CHRD, CHST2, CITED2, CKS2, CLGN, CLIP2, CLK1, CLPTM1L, CNKSR3, CNPPD1, COA6, COL19A1, COL1A1, COL5A2, COL9A3, COMMD2, CRABP1, CREB3L1, CRHR2, CSRP2, CTIF, CTNNA1, CX3CR1, CYB561, CYP2C9, DAD1, DCAF6, DCAKD, DCPH1, DCTN4, DDB2, DDIT3, DESI1, DGLUCY, DHCR7, DHFR, DHODH, DLC1, DNAAF9, DNPH1, DOCK6, DOK4, DPM1, DSG2, DSP, DST, DUT, DYNAP, ECE1, EDEM1, EDIL3, EDNRB, EEIG1, EFNB2, EIF2S1, EIF3D, EIF4H, ELK3, ENO1, ENTREP1, EPHA1, EPOR, EPS15L1, ERF, ESM1, EXO1, F5, FABP2, FARSA, FBF1, FBL, FBLN7, FBN1, FCGR3B, FCN1, FGD3, FGF20, FGFR3, FHL2, FKBP7, FLI1, FOXA1, FOXD4L1, FXR1, FXYD3, GADD45A, GALNT1, GALNT18, GBP1, GBX2, GCNT2, GID4, GINS2, GNA15, GNG11, GORASP2, GPM6B, GPR18, GRAMD2B, GSDMA, GSR, GTF3C3, GYS2, H2BC11, H4C2, HBP1, HERC1, HEXA, HHEX, HLA-C, HLA-DQB1, HLF, HMGA1, HNRNPC, HNRNPD, HPRT1, HSD11B2, HSPA6, IDI1, IDO1, IGFBP3, IL10, IL12B, IL15, IL3, IL36A, IL6ST, ILRUN, INHBA, INHBB, INTS12, IP6K1, IQCE, ISOC1, ITGA1, ITPR1, ITPRID2, JAG1, KCTD13, KIF23, KIF4A, KIR3DL1, KIT, KLC1, KLF8, KLHL21, KLHL29, KMT5C, KRT15, KRT16, L1TD1, LBH, LCN2, LDLRAD3, LIMK2, LRP12, LTB4R2, LZTFL1, MAGED1, MAML1, MANSC1, MAP1B, MAP1LC3B, MAP3K12, MAP3K14, MAP4K4, MAPK13, MAPKAPK3, MAT2A, MATN2, MDN1, MEST, MN1, MOK, MORF4L1, MREG, MRTFA, MSX1, MTNR1A, MVP, MYEF2, MYLIP, NALF1, NAP1L1, NAV3, NCLN, NDFIP2, NDUFB2, NFATC1, NFATC4, NFIB, NFIL3, NHP2, NME1, NNMT, NOSTRIN, NOTCH2, NQO1, NR3C1, NRBF2, NRIP1, NT5E, NTS, NUDT4, OPN3, OR10G9, OR1S1, OR5D14, OR5T1, OR5T3, ORAI2, OSTM1, P2RX3, PA2G4, PARL, PARM1, PAX2, PCDHAC1, PCID2, PCLAF, PCSK7, PDHB, PDLIM4, PDZK1, PER2, PFDN6, PFKL, PFN1, PIN4, PIPOX, PIR, PKM, PLCD4, PLCL2, PLCXD1, PLEKHA5, PLGRKT, PLK4, PLOD1, PLXNB1, PMAIP1, PMS1, PNMA1, POGLUT1, POLI, POR, POU6F1, PPARG, PPIH, PPM1G, PPP1R11, PPP1R12A, PRAME, PRDX5, PRKAB2, PRKAR2B, PRKCA, PRKCB, PRKCD, PRKDC, PRKG2, PRPF40A, PRPS1, PSMA7, PSMB2, PSMD12, PSMD6, PSMD8, PSMG1, PTAFR, PTBP1, PTPN3, PTPRM, PTTG1IP, QSOX1, RAE1, RANBP2, RAPGEF1, RASIP1, RBL2, RBM14, RBM19, RBX1, RCL1, RFC4, RFK, RHEX, RHOB, RNF38, RPL26, RPL34, RPL35A, RPLP2, RPS16, RPS20, RPTOR, RRAS, RRP1, RRP15, RTN4, SAMD5, SAR1B, SAT1, SCAMP2, SDC4, SEC24D, SELPLG, SEPHS2, SERPINB8, SESN3, SFRP2, SGO1, SH3KBP1, SIDT1, SIM2, SKAP1, SLC14A2, SLC1A4, SLC25A13, SLC25A16, SLC25A27, SLC25A37, SLC28A2, SLC2A6, SLC36A3, SLC37A4, SLC6A12, SLC6A5, SLC6A8, SLC9A7, SLF1, SLN, SMAD4, SMAD6, SMARCD2, SMIM43, SORBS2, SOX11, SP3, SPAG9, SPI1, SPINT2, SPO11, SPON2, SPTLC1, SPTSSA, SQSTM1, SRSF5, SSR4, ST8SIA1, STAT1, STC2, STK24, STK38, SULF1, SULT2A1, SYDE1, SYNC, TAOK2, TAPBPL, TBC1D22A, TBX20, TBX3, TCEAL4, TENT5A, TFCP2, TFDP2, TGIF1, TIMP2, TK1, TLR1, TLR5, TMEM242, TMEM63B, TMEM97, TMPRSS15, TNFRSF4, TPM1, TPM4, TRIM22, TSPOAP1, TSPYL1, TSPYL4, TTC1, TTF2, TTK, TYMS, UBB, UBE2S, UHMK1, UQCC3, UQCC4, UROS, USP20, USP48, VANGL1, VDAC2, VDAC3, WARS1, WDR1, WWP1, YPEL5, ZBED8, ZBTB10, ZCCHC24, ZKSCAN5, ZNF22, ZNF444

Column: ADVS-8-2101458-s006.xlsx-S_Table_8_1_TCGA-Unnamed_223
Caption: Supporting Table 8.1  Click here for additional data file
Genes (495): ABCB10, ABCB8, ABCE1, ACLY, ACP5, ACP6, ACVRL1, ADAMTS4, ADNP, ADRA2C, ADRM1, AGPAT2, AHR, AHSA1, AK2, AKAP17A, AP4S1, APP, AR, ARG2, ARMC8, ARSA, ATF3, ATG12, ATP2B2, ATP5MJ, ATP6V1D, AURKA, AVPI1, AZGP1, B3GALT6, B3GNT5, BAG1, BAMBI, BARHL2, BCHE, BCL2L13, BCL3, BCR, BHLHE41, BIN1, BLTP2, BMI1, BMP2K, BTBD6, BTG1, BTG2, C1QA, C1QC, C6orf62, CA12, CA2, CACNA2D3, CACNG3, CADM1, CALCOCO2, CAPG, CASP9, CBX2, CCDC102A, CCDC136, CCDC69, CCL23, CCN1, CCNB1IP1, CCND1, CCND2, CCNE2, CD1D, CD209, CDC20B, CDC42, CDC42EP3, CDCA3, CDH3, CDK13, CDKN1B, CELSR2, CENPF, CENPI, CFH, CHKB, CHN1, CHN2, CHSY1, CIRSR, CISD1, CKAP4, CMKLR2, COL1A1, COMMD2, COMMD4, CREB1, CREBL2, CREM, CRIP2, CRMP1, CRTC3, CRYGS, CSF1R, CSNK1D, CSTPP1, CTDSPL2, CTF1, CTSB, CTTN, CXCL16, CXCL6, CYBRD1, CYP2C18, CYSLTR2, CYTH1, CYTIP, DAAM1, DCLK1, DDIT4, DEAF1, DECR1, DGKD, DHRS3, DKK1, DKK3, DNASE1, DONSON, DPP6, DPY19L1, DYRK2, EBAG9, ECHS1, EDARADD, EEIG2, EIF3F, EOGT, EPHA2, EPHA4, EPS15, ESCO2, EYA4, EZR, FAM162A, FAM185A, FAM199X, FAM3C, FAM53B, FANCI, FBRSL1, FGD4, FGF13, FKBP5, FKBP6, FLT1, FLVCR2, FMNL1, FOXA2, FOXM1, FOXRED1, FRY, FYN, FZD10, GALNT12, GAN, GBP1, GBP2, GCA, GCNT2, GDF3, GEMIN8, GIPC2, GLUD1, GNG12, GPNMB, GPR183, GPR87, GPSM2, GTPBP3, GTPBP4, GZMH, H4C11, HDC, HDGF, HERC5, HERPUD1, HGF, HLA-B, HMGA1, HMGCR, HMGXB4, HMMR, HMX2, HOXB2, HOXD13, HR, HSP90AA1, HSPA1B, HTR4, IBTK, IDE, IDS, IFI16, IFI27, IFIH1, IGF1R, IGF2R, IKZF3, IL10RB, IL11, IL12RB1, IL1B, IL1R1, IL1RAP, IL34, ILF3, INHBA, INSL4, INTS15, IRS4, IRX4, ITGA2B, ITGB2, ITGB4, ITGB7, JMJD1C, JMJD6, JTB, JUNB, KALRN, KANK3, KAT2B, KCNH7, KIF11, KIF4A, KIR3DL2, KLF3, KLK8, KRAS, KRT19, LAMA3, LAMB2, LAPTM4A, LAT2, LCA5, LCMT2, LHX9, LIFR, LPP, LYPLA1, LYST, MAMLD1, MAP4K1, MAPK9, MAZ, MCEMP1, ME1, MECP2, MEPCE, MET, MID2, MOB4, MOCS1, MOGS, MON1A, MORC4, MPHOSPH6, MR1, MRPL15, MRPS10, MT2A, MTNAP1, MTNR1B, MXRA8, MYBPC1, MYC, MYL11, MYO1D, MZT1, NDNF, NEDD4, NIT2, NKG7, NOLC1, NOMO1, NPY2R, NREP, NRP1, NSUN4, NTMT1, NUDT14, NUP205, NUP214, NYNRIN, OAF, OGG1, OMD, OR10Q1, OR10S1, OR5T1, OR5T3, OTC, PACSIN2, PANX1, PARP3, PARP6, PATZ1, PCOLCE, PDE10A, PDGFRL, PDP1, PDZRN3, PEX2, PFKL, PFN2, PGF, PGLS, PGLYRP1, PHF14, PHF19, PIDD1, PIGP, PIP4K2A, PIR, PITPNM1, PITPNM3, PJA2, PLEKHO1, PLXNA3, POLD3, POLE4, POLM, POLR1B, POLR1C, POLR2L, POMT1, POP4, POSTN, PPA2, PPM1D, PPM1L, PPP1R12A, PPP1R7, PPP2R2D, PRICKLE1, PRIM1, PRKAR1A, PRNP, PSD3, PSMB1, PSMG2, PTGES2, PTH1R, PTH2, PTN, PUM2, PUS7L, QKI, RAE1, RAF1, RAI14, RALB, RANBP2, RARS1, RASGRF1, RCC1, RDM1, RFLNB, RGL1, RGS1, RHCG, RHOB, RIDA, RINL, RNF13, ROBO3, ROGDI, RPL36, RPS17, RRAGA, SAMD11, SCAF11, SCARA3, SDF4, SEH1L, SELENOP, SEMA6D, SEMA7A, SERINC2, SERPINA3, SERPINA5, SERPINB9, SERPING1, SH3BGR, SH3BP4, SHCBP1, SIDT1, SIRPA, SLC16A3, SLC25A3, SLC2A3, SLC30A7, SLC35A5, SLC6A15, SLC6A19, SMAD6, SMPDL3B, SNRNP200, SNRNP27, SNRPD2, SOD1, SPACA7, SPESP1, SPP1, SPRY3, SPSB3, SPTA1, SREK1, ST13, ST3GAL2, ST3GAL5, STAT1, STAT2, STK38, SULT1C2, SYCE2, SYCP2, SYCP3, TAAR8, TACC1, TAF13, TAGLN2, TARDBP, TBXA2R, TCF4, TFPI, TGDS, TGFBR1, TGFBR2, THRA, THSD4, TIAM2, TINAGL1, TK1, TLE4, TM2D3, TMEM187, TMEM258, TMEM41B, TMEM45A, TMEM45B, TMEM60, TMEM89, TMPRSS13, TMSB15A, TNC, TNFSF10, TNNI3K, TOM1L1, TOMM40, TPH1, TPM1, TPX2, TRAPPC6A, TRIM47, TSC22D3, TST, TTC39A, TTK, TUBA4B, TUBB4B, TUFT1, TXNDC9, UBE2H, UBXN1, UCP3, UNC5B, UQCRH, VPS13A, VPS8, WDR48, XAF1, ZBTB35, ZBTB5, ZCCHC17, ZDHHC16, ZFAND5, ZFTRAF1, ZHX2, ZIC3, ZNF14, ZNF180, ZNF22, ZNF281, ZNF302, ZNF385D, ZNF468, ZNF704, ZNF706

Column: ADVS-8-2101458-s006.xlsx-S_Table_8_1_TCGA-Unnamed_224
Caption: Supporting Table 8.1  Click here for additional data file
Genes (501): AARS1, ABCC10, ABCF1, ABHD3, ACAA2, ACADM, ACKR3, ACTG1, ACTR6, ADAM9, ADAMTS5, ADCY2, ADRB2, ADSS2, AHCYL1, AHNAK2, AKIRIN2, ALDH4A1, ALG13, ALPL, AMIGO3, ANKRD10, ANKRD37, ANXA5, AP1B1, APBA2, APOBEC3B, ARHGAP15, ARHGAP27, ARHGAP29, ARHGAP30, ARHGEF1, ARHGEF12, ARIH2, ARSB, ARX, ASAH1, ASNS, ASS1, ATMIN, ATP1B1, ATP5MK, ATP6V1H, ATP8B1, ATP9A, ATRN, BAG3, BARD1, BATF, BCL2, BLM, BMP4, BOLL, BRINP2, BRIX1, BRS3, BTBD10, BTG3, BZW1, C17orf78, C1QB, C1QL1, C1S, CA7, CALM2, CAMK2D, CAPZB, CASD1, CBFA2T3, CBX4, CCDC22, CCDC57, CCNE2, CCNH, CCNT2, CD2, CD68, CD79B, CDA, CDC20, CDH3, CDK5R1, CDKN3, CDO1, CDYL2, CEBPD, CELF2, CEMIP, CENPE, CEP104, CEP170B, CFAP95, CHI3L1, CHMP1A, CILK1, CLDN1, CLDN4, CLGN, CLIC4, CLNS1A, CMPK2, CNOT10, CNR2, COL15A1, COL18A1, COL1A2, COL4A2, COL4A6, CORO7, COX6B1, CPSF1, CRYGB, CRYGS, CTH, CTPS2, CXCL12, CXCL14, CYBRD1, CYP2B6, DBT, DDIT3, DDX3X, DDX49, DEAF1, DEFB105A, DEPDC1, DGKA, DHODH, DHX38, DNM1, DOCK9, DPEP3, DPP4, DST, DTX3, DUSP5, DYNC1H1, DYNC2I2, EBP, ECT2, EGLN2, EHD2, EIF3G, EIF3K, EIF4G2, ENPP1, EPB41, EPB41L2, ERN2, F2RL2, FAM110A, FAM149A, FANCC, FBXO9, FCN1, FDX1, FGFR2, FGL2, FOLR1, FPGT, FRYL, FRZB, FSCN1, FTHL17, FUT7, FXYD7, GABRG1, GADD45B, GAPDH, GATA3, GBP4, GCNT4, GDF15, GEMIN5, GFAP, GFPT1, GINS2, GNPNAT1, GNRHR, GOPC, GPAM, GPR26, GTF2IRD1, GTF3C2, GZMM, H1-2, HCFC1, HEG1, HEXIM1, HIRIP3, HJURP, HLA-DPA1, HMGCR, HOXA1, HPRT1, HSF2, HSPBAP1, HUNK, ID1, ID2, IER3, IFIT5, IGFBP2, IGSF6, IL1B, IL2RG, IL3RA, IL4, IL6ST, IMPACT, INSM1, IP6K1, IRF7, ISL2, ITIH2, ITPRID2, JAK2, KBTBD7, KCNB1, KCNQ1, KCTD20, KIFBP, KIFC1, KLHDC8B, KLRC1, KSR1, KYNU, LAGE3, LBR, LCN2, LDHA, LDOC1, LENG8, LEPR, LHFPL2, LIF, LIMCH1, LIME1, LOC389831, LOXL2, LPAR5, LPIN1, LRP6, LRRC27, LSM12, LSR, LUM, LY6E, LYPLA1, MAB21L2, MAGEH1, MAP1LC3B, MAP4K1, MAPKAPK3, MCL1, MFSD6, MGARP, MID1, MKI67, MKRN1, MLLT10, MMD, MNAT1, MOB4, MOSPD1, MPZL2, MRPL19, MRPL20, MRPL27, MRPS18C, MSR1, MTF2, MTHFR, MTMR11, MXD1, MYB, MYBL2, MYLK, NAP1L3, NBN, NCAPG2, NCOA1, NCOR2, NCS1, NDRG1, NDUFA10, NDUFS8, NFIA, NFKB2, NIF3L1, NINL, NIP7, NMB, NME1, NPPB, NPTX1, NR2F6, NRBP1, NT5E, NTN3, NUDT2, NUP155, NUPR1, OAS1, OAT, OGG1, OR5B17, OR5T2, OR6T1, OR8K1, OSM, OVOL2, PAK2, PARD3, PARP1, PCDH20, PCDHA2, PDCD1LG2, PDE4DIP, PDGFRL, PDRG1, PDZRN3, PEA15, PER3, PGK1, PHGDH, PIK3CA, PIK3R3, PITPNA, PITX1, PKN1, PLAG1, PLAGL1, PLAT, PLK1, PMM1, POLI, POMT1, PPP1R14B, PPP5C, PRKCA, PRNP, PROC, PRRG1, PRSS54, PSMB2, PSMB9, PSME3, PSMG4, PSTPIP1, PTAFR, PUDP, PYGL, RAN, RANBP2, RAPH1, RASGRF2, RB1, RETSAT, RFC2, RFC4, RFX5, RGL2, RGS2, RIC8B, RND3, RPL15, RPL39, RPN1, RPS17, RPS18, RRAGD, RRM2, RSBN1, RSU1, RTCA, RTN1, RUNX1T1, RWDD3, RYR1, SALL2, SAMD1, SAMD15, SAMD4A, SATB2, SC5D, SCFD2, SCNN1A, SDHD, SEMA3C, SEMA6C, SERINC2, SERPINA1, SERPINC1, SERPINF2, SGK1, SH3BGR, SHB, SIPA1, SLA, SLC16A3, SLC1A1, SLC20A2, SLC23A2, SLC25A53, SLC30A3, SLC35E4, SLC39A6, SLC44A2, SLC4A9, SLC6A4, SLC9D1, SLCO1B1, SMARCD1, SMUG1, SNAI3, SNU13, SNX27, SORBS1, SOX17, SP6, SPATA2L, SRD5A1, SRF, SRRM1, ST6GAL1, ST6GALNAC4, STAT3, STIL, STX12, STXBP6, SYPL1, SYTL1, TAB1, TAF11, TAP1, TCF4, TDO2, TDRD6, TEX261, TFEC, TGIF2, THEMIS, THRB, TIFAB, TIMELESS, TLCD3B, TLR8, TMEM100, TMEM131L, TMEM43, TMEM97, TNFAIP3, TNFRSF10B, TNFRSF11B, TOE1, TOM1, TOMM40, TOP2A, TPGS2, TPM2, TPP1, TPPP3, TRABD, TRAPPC3, TRIM11, TRIML2, TSPAN18, TSPY1, TSSC4, TTLL7, TTPA, UBE2E2, UBE2I, UBE2N, UBE2W, UBR5, UBXN2A, UBXN8, UCK2, UCP3, UNC5B, UQCC2, USP25, USP34, UTP3, VCAN, VPS9D1, VWA8, WWC2, XYLT2, YARS2, YLPM1, ZFR, ZIC3, ZMIZ2, ZNF213, ZNF589, ZNF599, ZNF629, ZNFX1

Column: ADVS-8-2101458-s006.xlsx-S_Table_8_1_TCGA-Unnamed_225
Caption: Supporting Table 8.1  Click here for additional data file
Genes (491): ABCD1, ABCE1, ACADM, ACOT4, ACTG2, ADAM8, ADAMTS6, ADGRF4, ADH5, ADSS1, AEBP1, AFP, AGO4, AGPAT2, AHI1, AIF1, AIM2, AK1, ALG8, ALOXE3, ANKRD12, ANKRD33B, ANXA2, AP1B1, APP, ARB2A, ARHGAP10, ARHGAP19, ARHGAP29, ARHGEF1, ARHGEF2, ARHGEF25, ARID4B, ARPC5, ARRB1, ASPHD2, ATAD3A, ATG13, ATP5MC1, ATXN3, AUTS2, AXL, B3GAT3, BBX, BCAT1, BEND3, BEX4, BID, BIRC3, BPGM, BRMS1L, BRWD1, BTG3, BTRC, C10orf88, C1QB, C8orf82, C9orf40, CA5A, CACNA1G, CALM3, CAMK2B, CANX, CAPN10, CAPZA1, CAT, CCDC126, CCDC47, CCDC69, CCL19, CCNB1, CCNG2, CCR1, CCRL2, CCT6A, CD14, CD86, CDC27, CDCA7L, CDK11A, CDK5RAP2, CDKN3, CDV3, CEBPD, CELF2, CFL2, CHERP, CHTF8, CIMAP1B, CKMT2, CKS2, CLCN2, CLPP, CNN2, CNR1, COL20A1, COL6A1, COPS7B, CORO1A, CPXM1, CRY1, CSN3, CTBS, CTDSPL, CTSB, CTSH, CTSS, CXADR, CXCR4, CYP1A1, CYP27A1, CYTIP, DAG1, DAPK3, DCBLD2, DDHD2, DEFB106A, DERL2, DHTKD1, DHX9, DIS3L, DLAT, DMPK, DNAJC12, DOCK9, DPF3, DRC4, DSC2, DTX3L, DUOX1, DUSP6, ECD, EFNA1, EGFL6, EIF3E, EIF3H, EIF4A3, EIF4G1, ELF3, ELOB, ELOVL7, ENDOD1, ENO1, EPCAM, EPHB2, EPM2AIP1, ERC2, ERCC4, ERO1A, ETS2, ETV3, EXOC4, FAAH, FAM120A, FCER1G, FDFT1, FEZ2, FGF12, FGF13, FIG4, FLOT1, FOCAD, FPR1, FXYD5, GALNT12, GATA6, GBP1, GFOD1, GLA, GPATCH2L, GPR171, GPR22, GPX3, GRK5, GRM8, GSE1, GSR, GTF2A1, H1-2, H2AX, H2AZ2, H2BC17, H3C4, HEBP1, HEXB, HLA-DRB4, HMGN4, HMMR, HNRNPA3, HNRNPH1, HNRNPK, HOXB2, HPCAL4, HS6ST1, HSP90AB1, HSPA1L, HSPA5, HSPBAP1, HTR7, HYLS1, IDH3G, IDO1, IFIT1, IFRD2, IGF2R, IKZF1, IL13RA1, IL3, IL33R, IL5, ITGA6, JAM3, KATNA1, KCNC1, KCNMA1, KCTD12, KIDINS220, KIF14, KIF22, KIF23, KITLG, KLHL2, KLRD1, LATS1, LEMD2, LGALSL, LPGAT1, LRP2BP, LSM3, LYL1, LZTS2, MAP3K5, MARK4, MCC, MCMBP, MCTS1, MDH1, MDM4, MED27, MFAP3L, MGAT4A, MGMT, MITF, MKRN1, MLF1, MOCS2, MPZL2, MRAS, MRPS23, MSH4, MT2A, MTREX, MTTP, MYBL2, MYOF, NAV1, NBN, NCAPD3, NCOA4, NCOA6, NCS1, NDST1, NDST2, NDUFA11, NDUFAB1, NDUFB10, NDUFB3, NDUFV2, NECTIN3, NETO1, NFATC4, NGF, NLGN4X, NMBR, NME1, NNAT, NOSIP, NQO2, NR1H2, NR2E1, NUFIP2, NXT1, OLIG2, OR4D5, OR56A4, OR5A2, OR5M9, P2RX5, PALM2AKAP2, PAQR5, PAQR6, PBX1, PBXIP1, PC, PDE9A, PDIA3, PDIA5, PDK4, PDPR, PDZD11, PEMT, PFKP, PGGHG, PI4KB, PIGF, PIK3C3, PIK3CB, PIK3R1, PIM1, PIP4K2C, PIPOX, PITPNC1, PKLR, PKP1, PLD3, PLK4, PLPP1, PPP1R10, PPP3CB, PRAF2, PRDM1, PRKDC, PROCR, PSMB3, PSMB9, PSMC2, PSMC3IP, PTGDR, PTGER2, PTGER4, PTGFR, PXMP2, PYGB, QKI, QPCT, RAD50, RAE1, RALGAPA1, RALGDS, RASSF2, RASSF9, RBM15, RBM8A, RBP4, RCL1, RETREG2, RFC3, RGPD1, RHOA, RHOH, RNASET2, RNF41, ROR1, RPA3, RPS19, RPS6KB1, RRAGD, RRP1, RSPO3, RSRP1, S100A8, SAMD10, SCARF1, SCD5, SCN1B, SCP2, SEC61A2, SEC62, SEL1L3, SELPLG, SEPHS1, SERPINA10, SERPINB1, SERPIND1, SERPINE1, SESTD1, SH3BP1, SH3KBP1, SHANK3, SIGIRR, SLC11A2, SLC16A6, SLC18A2, SLC1A2, SLC22A23, SLC25A33, SLC26A4, SLC2A4, SLC31A2, SLC35D1, SLC37A2, SLC41A2, SLC6A6, SLCO3A1, SLF2, SMAD3, SMARCA2, SMIM19, SNX7, SOX13, SPIC, SPNS1, SPRR1B, SPRR2B, SQSTM1, SRF, SRM, SRSF10, ST3GAL5, STARD7, STAT5A, STMN1, STMN3, STOM, STS, STUM, SUCLG1, SUGCT, SULF1, SUPT6H, SVEP1, SYK, SYNE3, TAB2, TACC3, TACSTD2, TBC1D1, TBC1D31, TCF25, TFAP2C, TFAP4, TFPI2, TIAM1, TJP1, TLK2, TMA16, TMCO6, TMED9, TMEM123, TMEM130, TMEM39A, TMEM45A, TMEM87A, TMEM97, TMSB15A, TNF, TOM1L1, TOP2A, TOX4, TPBG, TPGS2, TPM4, TPST2, TROAP, TSPAN15, TTC1, TTLL1, TUBB2B, TYROBP, UBE2L6, UBL3, UGP2, UROD, VAPA, VGLL2, VPS13D, VSIG2, WDR62, WIPI2, WWC1, XPO5, YPEL5, ZBTB17, ZBTB25, ZC4H2, ZFY, ZMYND11, ZNF117, ZNF14, ZNF185, ZNF286A, ZNF433, ZNF536, ZNF565, ZNF574, ZNF581, ZNF652, ZNF717, ZNF785, ZNRF2, ZNRF3
